Paper: PMC8261504 (part 25 of 183)
Source: Rummagene, which extracts columns of genes from supplementary tables. Genes are given as human symbols even where the study used another organism, and not in the table's order.

Column: ADVS-8-2101458-s013.xlsx-S_Table_8_3_GSE21032-Unnamed_37
Caption: Supporting Table 8.3  Click here for additional data file
Genes (2057): AASDHPPT, ABCA12, ABCB1, ABCB7, ABCC3, ABCC8, ABHD3, ABHD4, ABI2, ABL1, ABL2, ABLIM1, ABTB1, ACADL, ACADS, ACER2, ACOT2, ACSL3, ACSM3, ACTA1, ACTA2, ACTN4, ADAM8, ADAMTS15, ADAMTS6, ADAR, ADARB1, ADCY2, ADCY5, ADCYAP1R1, ADGRG1, ADH1A, ADH6, ADISSP, ADK, ADM, ADRB2, ADRB3, ADSL, ADSS1, ADSS2, AGPAT3, AGR2, AGRN, AHCY, AHCYL2, AHSA1, AHSG, AIMP1, AIMP2, AJUBA, AKAP9, AKR1C3, AKR1C4, AKR7A3, AKT1, AKT1S1, AKT2, AKT3, ALAD, ALAS1, ALCAM, ALDH1A1, ALDH3B2, ALDH5A1, ALDH7A1, ALDOA, AMD1, AMOT, AMPD2, AMPD3, ANK1, ANKRA2, ANKRD11, ANKRD6, ANKRD9, ANLN, ANP32A, ANPEP, ANXA11, ANXA3, AP1G1, AP2A2, AP2B1, AP2M1, AP3S1, AP5Z1, APBA3, APBB2, APCS, APEX1, APOBEC1, APOBEC3A, APOBEC3G, APOE, APPBP2, AQP3, AQP4, AQP5, AQP9, AR, ARHGAP11A, ARHGAP15, ARHGAP21, ARHGAP28, ARHGAP5, ARHGDIB, ARHGEF2, ARHGEF7, ARID3A, ARID5B, ARL15, ARNT2, ARPC3, ARPP21, ARRB1, ARRB2, ARVCF, ASAH2, ASB12, ASB9, ASGR1, ASNS, ASPHD2, ASS1, ATF1, ATF4, ATF5, ATG12, ATG5, ATM, ATP1A1, ATP2A3, ATP2B4, ATP5MC3, ATP6V0D1, ATP6V0E1, ATP6V0E2, ATP6V1C2, ATP7B, ATR, ATXN2L, AURKA, AXIN1, AZGP1, AZIN1, B2M, B4GALT1, B4GALT2, B4GALT4, B4GALT5, BAG3, BAG6, BAHCC1, BAMBI, BARD1, BATF3, BAZ1A, BBC3, BBIP1, BBS10, BCAP29, BCAR1, BCAR3, BCAT1, BCHE, BCL10, BCL2, BCL2A1, BCL2L11, BCL3, BCL7C, BDH1, BDNF, BEX3, BFSP1, BHLHE40, BIK, BIRC3, BIRC5, BLOC1S3, BMAL2, BMP2, BMP2K, BMPR2, BMX, BNIP3, BNIP3L, BOLA2, BOLL, BOP1, BRCA1, BRINP3, BRSK2, BST2, BTBD1, BTG2, BTK, BTN2A1, BTNL8, BTRC, BUB1B, C1QBP, C1QTNF9, C5AR1, C6orf62, C7orf25, C8A, C9orf72, CA2, CA3, CA4, CAB39L, CABIN1, CABP7, CACNA1I, CALM1, CALM3, CALML5, CAMK1, CAMK2A, CAMP, CANX, CAP1, CAP2, CAPN6, CARD11, CARS1, CASP1, CASP4, CAST, CAVIN2, CBFA2T3, CBL, CBLN1, CBLN3, CBR3, CBS, CBX6, CBX7, CCDC171, CCDC28B, CCDC32, CCK, CCL4, CCL5, CCN1, CCN2, CCN5, CCNA2, CCNB1, CCND1, CCND2, CCNE1, CCNE2, CCNG1, CCNG2, CCP110, CCR1, CCR2, CCR7, CCR9, CCRL2, CCS, CCT2, CCT3, CD14, CD163, CD24, CD36, CD4, CD40, CD40LG, CD58, CD79B, CD80, CD99, CDA, CDC123, CDC25A, CDC40, CDC42, CDC45, CDC50B, CDC5L, CDCA3, CDCA5, CDCA7, CDCA7L, CDH13, CDH2, CDH3, CDH6, CDK1, CDK19, CDK2AP1, CDK2AP2, CDK5R1, CDK6, CDK7, CDKN1A, CDKN1B, CDKN2A, CDKN2B, CDKN3, CDS2, CDV3, CDX1, CEBPA, CENPA, CENPF, CENPH, CENPI, CENPK, CENPL, CENPN, CENPW, CEP55, CERCAM, CERS2, CES1, CETN2, CFAP44, CFD, CGA, CGAS, CHD4, CHI3L1, CHORDC1, CHPT1, CHRNA3, CHRNB4, CHST5, CHTOP, CHUK, CINP, CKAP5, CLASP1, CLDN1, CLDN15, CLDN17, CLEC18B, CLIC2, CLIP4, CLK1, CLVS1, CMTR1, CNN1, CNN3, CNOT6L, CNOT7, CNP, CNTN4, CNTNAP1, CNTNAP2, COG3, COG5, COL12A1, COL14A1, COL15A1, COL1A2, COL3A1, COL4A1, COL5A2, COL5A3, COL6A1, COL9A2, COL9A3, COMP, COMT, COMTD1, COPA, COPS6, CORO1A, COX17, COX4I1, COX6A2, COX8A, CP, CPD, CPEB2, CPEB4, CPM, CPQ, CPT2, CRB3, CREB1, CREB3L2, CRK, CRYAA, CRYBA4, CSF2, CSNK2A1, CSRP2, CST3, CST6, CST7, CSTF2, CTDSP2, CTH, CTNNAL1, CTNND1, CTNND2, CTRB1, CTSB, CTSK, CTSL, CTSS, CTTN, CUX1, CXCL1, CXCL10, CXCL11, CXCL12, CXCL2, CXCL8, CXCL9, CXCR6, CYB5A, CYB5D2, CYB5R1, CYBRD1, CYCS, CYLD, CYP17A1, CYP27A1, CYP2C18, CYP2C9, CYP2E1, CYP2F1, CYP3A4, CYP3A7, CYP4B1, CYP4F22, CZIB, DAB2, DAP3, DAPK1, DAPL1, DAXX, DBF4, DBN1, DBP, DCAF10, DCC, DCLRE1A, DCN, DCT, DCTN1, DCTN6, DCTPP1, DCUN1D4, DDB2, DDIT4, DDR1, DDT, DDX17, DDX18, DDX21, DDX25, DDX3X, DDX4, DDX52, DEFB104B, DEFB128, DENND2C, DERA, DERL1, DERL2, DGKA, DGKB, DGKH, DGKQ, DHX30, DHX58, DHX9, DICER1, DIO1, DIO3, DIP2A, DKC1, DKK1, DKK3, DLD, DLGAP1, DLGAP5, DMC1, DMD, DMTF1, DMTN, DNAI1, DNAJA1, DNAJA3, DNAJB1, DNAJB12, DNAJC1, DNAJC12, DNAJC5, DNAJC9, DNASE1L1, DNM2, DNM3, DNMT1, DNPH1, DNTT, DOK7, DPAGT1, DPF1, DPYD, DPYSL2, DSC3, DSCC1, DSP, DTL, DTX1, DUS3L, DUSP22, DUSP5, DUSP6, DUSP7, DUT, DVL2, DVL3, DYNLL1, DYRK2, E2F3, E2F5, E2F8, EBF3, ECI2, ECPAS, ECRG4, ECSIT, ECT2, EDIL3, EDN1, EED, EEF2, EEF2K, EFNA1, EFNA2, EFNB2, EFNB3, EFS, EGF, EGFR, EGLN3, EGR1, EGR3, EHHADH, EI24, EID1, EIF1, EIF1AX, EIF2B5, EIF2S1, EIF3A, EIF3B, EIF4A2, EIF4G1, EIF5B, ELAVL4, ELF1, ELF5, ELL, ELL2, ELMO1, ELOVL2, ELOVL4, EMC3, EMILIN1, EMP1, ENC1, ENO1, ENO2, EP300, EPAS1, EPB41L1, EPB41L3, EPB41L4B, EPHA6, EPHB2, EPHB3, EPS15, EPS8, ERBB3, ERBB4, ERC1, ERCC2, ERCC3, ERCC5, ERCC6L, ERCC8, ERGIC1, ERGIC3, ERICH3, ERVW-1, ESM1, ESR1, ETF1, ETS1, EXOC6B, EXOSC2, EXOSC4, EXOSC8, EXTL1, EXTL3, EZH2, EZR, F11R, F12, F13B, F2, F2RL1, F3, F9, FAM168B, FAM234A, FAM3A, FANCM, FAP, FAS, FASLG, FAT1, FAT2, FBL, FBN2, FBP2, FBXW5, FCGR2C, FCN2, FDX1, FEM1B, FGF1, FGF16, FGF17, FGF2, FGF22, FGF3, FGF4, FGF7, FGF8, FGF9, FGFR4, FGL2, FHIT, FHL1, FIGLA, FIS1, FJX1, FLNA, FLNB, FLT3LG, FLT4, FMN2, FMOD, FN1, FNBP1, FNBP4, FNTA, FOS, FOSL2, FOXA1, FOXC2, FOXJ2, FOXN1, FOXP3, FRS2, FSCN1, FSCN2, FSD1L, FSTL3, FTH1, FUS, FXYD2, FYB2, FYN, FZD10, FZD6, GAB1, GABPA, GABRB3, GAD1, GADD45B, GAP43, GAS1, GATA3, GATD3, GATM, GBA3, GBP1, GBP7, GCGR, GCH1, GCLM, GDF15, GDF3, GDNF, GEMIN4, GFAP, GFPT2, GFUS, GIMAP5, GJA1, GJA5, GJB3, GLCE, GLIPR1, GLO1, GLT8D2, GLUL, GLYAT, GLYR1, GMFB, GMPR, GMPS, GNA11, GNA12, GNAI1, GNB1, GNB1L, GNB3, GNG10, GNG11, GNG13, GNG3, GNG5, GNG7, GNGT1, GNPNAT1, GOLPH3, GOLPH3L, GOSR1, GOT2, GPAT2, GPCPD1, GPD1L, GPM6B, GPR137B, GPR161, GPR39, GPR82, GPSM1, GPX1, GPX4, GRAMD1B, GRAP2, GRB2, GREM1, GRID1, GRIN2A, GRM5, GRPEL2, GSDMB, GSK3A, GSN, GSPT1, GSTK1, GSTM4, GSTP1, GTF2B, GTF2E2, GTF2F1, GTF2H1, GTF2H3, GTPBP4, GTSE1, GUCD1, GUCY1B1, GZMA, GZMB, H2AC17, H2AC18, H2BC12, H2BC13, H2BC5, H3-3B, H4C1, H4C15, H4C3, H4C8, H6PD, HADH, HAP1, HBEGF, HBP1, HCAR1, HDAC1, HDC, HDGF, HELLS, HERPUD1, HEY1, HILPDA, HLA-C, HLA-DMA, HLA-DQB1, HLA-DRA, HLA-DRB1, HLA-DRB4, HLA-DRB5, HLA-F, HLA-G, HMGB1, HMGB2, HMGCS2, HMGN3, HMMR, HMOX1, HMOX2, HNF1A, HNF4A, HNRNPA3, HNRNPAB, HNRNPD, HNRNPDL, HNRNPH2, HORMAD1, HOXA7, HOXA9, HOXB13, HOXC6, HPCA, HPDL, HPRT1, HPSE2, HS1BP3, HS2ST1, HS3ST3A1, HS3ST3B1, HSD11B1, HSD17B10, HSDL2, HSP90AA1, HSP90B1, HSPA1B, HSPA5, HSPB3, HSPD1, HTR2C, HUNK, IARS1, ICAM1, ICAM3, ID1, ID3, IDH1, IDH3A, IDO2, IER2, IER3, IFI27, IFI30, IFI44, IFIT1, IFIT5, IFNA14, IFNA21, IFT22, IGDCC3, IGF1R, IGFBP2, IGFBP5, IKBKB, IKBKG, IL10RA, IL11RA, IL12B, IL18R1, IL18RAP, IL1B, IL1R1, IL1RN, IL2, IL2RA, IL32, IL36G, IL36R, IL6, IL6ST, IL7, ILDR1, ILK, ILRUN, IMPG1, INHBB, INPP5A, INSIG1, INSIG2, INTS6, IQGAP2, IQGAP3, IQSEC1, IRAK2, IRF2BP2, IRF3, IRF4, IRF9, IRS1, IRS2, IRX2, IRX5, ISG15, ISL1, ITCH, ITGA2B, ITGAL, ITGAM, ITGAV, ITGAX, ITGB1, ITGB2, ITGB3, ITGB6, ITGB7, ITGB8, ITIH5, ITK, ITPK1, ITSN1, JAG1, JAK2, JAK3, JAKMIP2, JAM2, JAML, JMJD1C, JUN, JUNB, JUND, KAT2A, KAT2B, KCNA2, KCNF1, KCNIP2, KCNJ6, KCNK5, KCNK6, KCNN3, KCNQ1, KCNQ4, KDM2B, KIAA2013, KIF16B, KIF1C, KIF20A, KIF22, KIF5B, KIRREL3, KIT, KLF2, KLF9, KLHDC3, KLHL21, KLHL24, KLHL9, KLRK1, KNOP1, KNSTRN, KRAS, KRIT1, KRR1, KRT18, KRT33A, KRT34, KRT35, KRT8, KRTAP13-1, KRTDAP, LAGE3, LALBA, LAMB1, LAMP1, LAPTM5, LATS1, LBH, LBR, LDHB, LEP, LEPR, LGALS1, LGALS14, LGALS2, LGALS8, LGR4, LGR5, LHB, LHFPL2, LIF, LIMS2, LIX1L, LMCD1, LMNB1, LMO7, LOX, LPAR6, LPCAT2, LPGAT1, LPIN1, LPL, LRCH1, LRFN5, LRP12, LRP5, LRP8, LRRC15, LRRC47, LRRFIP1, LRRFIP2, LSM4, LSM7, LSR, LST1, LTB, LTBP4, LTBR, LURAP1L, LY6D, LY9, LY96, LYZ, LZTS1, M6PR, MAD2L1, MADD, MAG, MAGEA6, MAGED2, MAK16, MALL, MAML1, MAN1A1, MAN1A2, MANEAL, MANF, MAP1B, MAP2, MAP2K1, MAP2K3, MAP2K5, MAP2K6, MAP2K7, MAP3K1, MAP3K11, MAP3K14, MAP3K4, MAP3K5, MAP3K7, MAP3K8, MAP7D2, MAPK1, MAPK10, MAPK11, MAPK12, MAPK13, MAPK14, MAPK3, MAPK6, MAPK7, MAPK8, MAPKAPK3, MAST4, MATK, MATN3, MAVS, MBD3, MBOAT1, MBOAT7, MCAM, MCFD2, MCL1, MCM10, MCM2, MCM3, MCM4, MCM5, MCM8, MCTP1, MEAF6, MED13L, MEF2C, MEFV, MEN1, MEST, METTL26, METTL3, MFAP2, MFN1, MGST2, MID1IP1, MISP, MIX23, MKI67, MKNK2, MMD, MMP1, MMP15, MMP16, MMP19, MMP2, MMP7, MMP9, MMUT, MN1, MNDA, MOCS2, MON1A, MPP3, MRGPRG, MRPL11, MRPL15, MRPL3, MRPL36, MRPS18B, MRPS33, MS4A1, MSH2, MSMO1, MSN, MST1, MST1R, MSX2, MT-CO3, MT-ND4, MT1HL1, MT1X, MT2A, MTCH1, MTERF2, MTF2, MTHFD2, MTO1, MTPN, MUC5AC, MUSK, MVB12A, MVK, MVP, MX2, MXI1, MXRA5, MYB, MYBL1, MYBL2, MYC, MYDGF, MYEF2, MYH3, MYLK2, MYO5C, MZF1, N4BP2L1, NAB1, NAGK, NAGS, NAPEPLD, NARF, NARS1, NCAM1, NCAM2, NCAPD3, NCAPG, NCAPH, NCBP2, NCF2, NCOA3, NCOA4, NCOA6, NCOR1, NDFIP1, NDN, NDNF, NDRG1, NDRG3, NDUFA1, NDUFA3, NDUFC1, NDUFS1, NECTIN3, NEDD1, NEDD9, NEFL, NEK1, NEK2, NELL2, NEO1, NES, NFATC3, NFATC4, NFIA, NFKB1, NFKB2, NFKBIA, NFKBIB, NFKBIL1, NFKBIZ, NFU1, NFX1, NFYC, NGEF, NHLH1, NHS, NID1, NINL, NIT2, NKX2-1, NKX6-1, NLRC5, NLRP2, NMB, NME1, NMRK1, NMT1, NMT2, NOP2, NOS2, NOTCH2, NPAT, NPEPL1, NPR3, NPTX2, NPY2R, NR2F1, NR4A2, NRAS, NRBP2, NRDC, NRG1, NSA2, NSG1, NSMAF, NT5C1A, NUDT1, NUDT13, NUDT19, NUDT2, NUFIP2, NUMA1, NUMB, NUP155, NUP210, NUP214, NUP43, NUP50, NUP58, NUSAP1, NXF1, NXN, NXNL1, NXT2, OAS2, OASL, OAT, OBSCN, OCLN, ODC1, ODF2L, OGG1, OLA1, OLFM1, OLR1, OR13A1, OR1M1, OR5P2, OR7A5, ORC4, ORC5, OSBPL1A, OXGR1, OXNAD1, P4HA1, PAEP, PAK2, PALM, PALM2AKAP2, PANX2, PAPSS2, PARN, PARP1, PATJ, PAWR, PAX3, PBK, PBX3, PCDH11Y, PCDHB16, PCDHGC3, PCK2, PCLAF, PCM1, PCNA, PCOLCE2, PDAP1, PDE3B, PDE4B, PDE8B, PDK1, PDK4, PDLIM1, PDLIM4, PDLIM5, PDP1, PDPK1, PDZD8, PECAM1, PEG3, PEMT, PENK, PEPD, PEX14, PEX5, PF4, PFAS, PFKL, PFKP, PFN2, PGK1, PGRMC2, PHACTR2, PHF11, PHGDH, PHLDA2, PHLDA3, PI4K2A, PIAS2, PIGR, PIGS, PIK3AP1, PIK3CA, PIK3R1, PIK3R2, PIK3R5, PIM1, PIMREG, PIP5K1B, PIP5K1C, PKP1, PLA2G12B, PLA2G1B, PLA2G4A, PLA2G4F, PLAT, PLAUR, PLB1, PLCB1, PLCB2, PLCB3, PLCB4, PLCG1, PLCG2, PLD3, PLEC, PLEKHG5, PLEKHO1, PLIN2, PLK1, PLK2, PLOD2, PLOD3, PLP1, PLP2, PLPP1, PLS1, PLSCR1, PMAIP1, PMF1, PMP22, PMS2, PNLIP, PNP, PNRC1, POLD1, POLD2, POLE, POLE2, POLE3, POLQ, POLR1H, POLR2C, POLR2G, POLR2H, POLR2I, POLR3F, POLR3GL, POM121, POPDC3, POU2F1, PPARG, PPBP, PPIA, PPID, PPIL6, PPM1A, PPM1B, PPM1L, PPP1R12C, PPP1R16B, PPP1R2, PPP1R3C, PPP1R3E, PPP2R2B, PPP2R5C, PPP2R5E, PPP3CA, PPP3CB, PPP5C, PRC1, PRDM9, PRELID2, PRG2, PRG3, PRIM2, PRKACA, PRKACB, PRKACG, PRKAR1A, PRKAR2A, PRKCA, PRKCB, PRKCD, PRKCE, PRKCSH, PRKCZ, PRKD3, PRKDC, PRKG1, PRMT1, PRMT2IP, PRODH, PROSER3, PRPF31, PRPS1, PRRT2, PSD3, PSEN2, PSIP1, PSMA3, PSMA6, PSMB10, PSMB3, PSMB4, PSMB6, PSMB7, PSMB8, PSMB9, PSMC1, PSMC2, PSMC3, PSMC3IP, PSMC4, PSMC5, PSMC6, PSMD1, PSMD2, PSMD3, PSME4, PSRC1, PTGER4, PTGS2, PTK2, PTK2B, PTMA, PTP4A1, PTP4A2, PTP4A3, PTPN11, PTPN12, PTPN22, PTPN6, PTPRC, PTPRF, PTPRN2, PTPRO, PTPRU, PTTG2, PWP1, PWP2, PXDN, PXN, PYGB, QPCT, QTRT2, RAB10, RAB3D, RAB5A, RAB6B, RABGAP1, RAC1, RACGAP1, RAD18, RAD21, RAD51, RAD9A, RAF1, RAI1, RANBP1, RAP1A, RAPGEF2, RARA, RARG, RARRES1, RARRES2, RARS1, RASGRP1, RASL11A, RASSF1, RB1, RBBP9, RBM3, RBM6, RBP1, RBP4, RCAN2, RCBTB2, RCN1, RDH5, REEP5, REG1A, RELA, REM1, RENBP, RET, RETREG1, RETREG2, RFC3, RFC4, RFXANK, RGN, RGP1, RGS1, RGS14, RGS18, RGS19, RGS9, RHD, RHOA, RHOB, RICTOR, RIF1, RIN2, RIOK3, RNASE9, RNASET2, RND1, RNF115, RNF13, RNF135, RNF141, RNF144B, RNF19A, RNF24, RNF25, RNGTT, RNH1, RNPEPL1, ROCK1, ROGDI, RPA2, RPA3, RPL26, RPL29, RPL35, RPL35A, RPL36, RPL39, RPL7, RPLP0, RPS14, RPS16, RPS19, RPS2, RPS24, RPS6KA1, RPS6KA2, RPS6KA3, RPS6KA5, RPS6KB1, RPS6KB2, RPS7, RPS8, RRM2, RRM2B, RRS1, RSAD2, RSPH6A, RSPO2, RSRP1, RTF2, RTL8C, RTP4, RUBCNL, RUNX3, RUVBL1, RUVBL2, RXRA, S100A13, S100A4, S100A8, S100Z, SAC3D1, SACK1B, SACS, SAFB, SAMD9, SAMSN1, SART3, SASS6, SATB1, SBF1, SC5D, SCAMP3, SCAMP5, SCARB2, SCD, SCG2, SCN4A, SCN8A, SCNN1B, SCUBE2, SCX, SCYL3, SDC2, SDC4, SDCCAG8, SDHA, SDHC, SDHD, SEC14L2, SEC61A2, SEC61G, SECTM1, SEL1L, SEL1L3, SELENOP, SELL, SEMA3B, SEMA6D, SENP2, SERBP1, SERPINE1, SERPINI1, SESN1, SESN2, SF1, SF3B1, SFN, SFPQ, SFRP1, SFRP4, SFT2D3, SFTPA2, SGCG, SGK1, SGPL1, SGTA, SH2B2, SH2D1A, SH3BGRL, SH3GLB1, SHC1, SHISA7, SIAH1, SIAH2, SIK2, SIM2, SIN3A, SIN3B, SIPA1L2, SIRPA, SIVA1, SIX1, SKP1, SLA2, SLC11A2, SLC13A2, SLC15A2, SLC16A1, SLC16A4, SLC16A5, SLC16A9, SLC17A1, SLC1A4, SLC20A1, SLC20A2, SLC22A5, SLC23A2, SLC25A10, SLC25A13, SLC25A3, SLC25A6, SLC26A11, SLC28A2, SLC29A1, SLC2A3, SLC30A1, SLC35F5, SLC35F6, SLC37A1, SLC39A4, SLC39A8, SLC3A2, SLC46A3, SLC4A7, SLC5A5, SLC6A15, SLC6A18, SLC6A3, SLC6A6, SLC7A1, SLC7A2, SLC7A6, SLC7A7, SLC9A9, SLCO1A2, SLCO4A1, SLITRK5, SLK, SMAD3, SMAD4, SMAD5, SMAD6, SMC1A, SMC3, SMC4, SMC6, SMG7, SMIM14, SMNDC1, SMTN, SMURF2, SNAI1, SNCB, SNN, SNRPD1, SNRPD3, SNTB1, SNW1, SNX1, SNX5, SNX9, SOBP, SOCS2, SOD1, SOD2, SORCS2, SORL1, SOS1, SOWAHC, SOX2, SOX3, SOX4, SOX9, SP1, SPA17, SPAG5, SPAG9, SPARC, SPATA13, SPIC, SPIN4, SPINK9, SPINT2, SPP1, SPRY2, SPRYD7, SPTAN1, SPTBN4, SQLE, SRC, SRD5A1, SRGAP2, SRGAP3, SRP72, SRP9, SRSF1, SRSF11, SRSF2, SRSF3, SRSF6, SSRP1, SSX3, ST13, ST3GAL2, ST3GAL6, ST6GALNAC2, ST6GALNAC4, STAG3, STAMBP, STARD5, STAT1, STAT5A, STAT5B, STBD1, STC2, STK26, STK3, STK40, STMN1, STOML1, STRADA, STRAP, STX11, STX5, STYX, SUCLA2, SUMO2, SUPT4H1, SV2C, SYN1, SYNJ2, SYPL2, SYTL2, TAB2, TAB3, TACR2, TAF4B, TAF6, TANGO2, TAPBPL, TARP, TBCE, TBX5, TBXA2R, TCEA1, TCEA3, TCF3, TCF7L2, TDG, TEAD4, TECTB, TENT4A, TENT5C, TEX13B, TFAM, TFAP4, TFDP1, TFDP2, TFPI, TFPI2, TGFA, TGFB1, TGFB1I1, TH, THBD, THBS1, THBS2, THBS3, THEMIS2, THUMPD1, THY1, TIAM1, TIE1, TIGAR, TIMELESS, TIMM8B, TIMP4, TIRAP, TJP2, TK1, TLCD4, TLE1, TLE3, TLE4, TLE5, TLX2, TM6SF1, TM9SF3, TMA16, TMBIM6, TMCC1, TMEM128, TMEM131L, TMEM187, TMEM243, TMEM59L, TMLHE, TMPO, TMPRSS15, TMPRSS3, TMT1A, TMTC3, TMX4, TNC, TNF, TNFAIP2, TNFAIP3, TNFRSF10B, TNFRSF12A, TNFRSF13B, TNFRSF1A, TNFRSF9, TNFSF10, TNK2, TNNT1, TNPO1, TNPO2, TNS4, TOGARAM1, TOP1, TOP2A, TOP3A, TOPBP1, TOX3, TP53, TP53INP1, TPBG, TPGS2, TPI1, TPP1, TPRG1L, TPSAB1, TRAF3, TRAT1, TREM2, TRIB1, TRIB3, TRIM34, TRIM37, TRIM67, TRMT61B, TRNT1, TRO, TRPC4, TRPC4AP, TRPS1, TRPV6, TSC22D1, TSC22D2, TSC22D3, TSHZ2, TSNAX, TSPAN2, TSPAN33, TSPAN5, TST, TTK, TTLL4, TUBA3D, TUBA4A, TUBB, TUBB2A, TUBB4B, TUBG1, TUBG2, TUG1, TVP23B, TWIST1, TXN, TXNIP, TXNRD1, TYMS, U2AF1, UBB, UBE2R2, UBE2T, UBE2V2, UBE4B, UBL7, UBR5, UBTF, UBXN4, UCHL1, UGCG, UGDH, UGT1A1, UGT1A3, UGT1A6, ULBP2, ULK2, UPF3B, UPK2, UQCC5, UQCRFS1, UQCRQ, UROD, USP13, USP18, USP28, USP46, USP6, USP7, USP9X, UTP4, UVRAG, VAMP5, VAPB, VAV1, VAV2, VBP1, VDAC1, VEGFC, VIP, VIPR2, VNN2, VPS13B, VPS37A, VPS37C, VPS4B, VRK2, VSIG10L, WDR45, WDR77, WIPI1, WNT1, WNT9A, WWC2, XAF1, XDH, XPA, XPC, XRCC2, YAP1, YEATS2, YJU2, YKT6, YTHDC2, YTHDF1, YWHAH, YWHAQ, YWHAZ, ZAN, ZBTB21, ZBTB39, ZBTB7B, ZCCHC10, ZDHHC7, ZFP1, ZFP30, ZFP36, ZFP36L1, ZFR, ZHX2, ZIC3, ZIK1, ZMAT3, ZMYM2, ZMYND8, ZNF202, ZNF217, ZNF268, ZNF281, ZNF335, ZNF367, ZNF37A, ZNF395, ZNF423, ZNF436, ZNF440, ZNF544, ZNF572, ZNF710, ZNF785, ZNF804A, ZNF852, ZNF91, ZNRD2, ZSCAN26
